Paper: PMC10982283
Gene lists read by software from the paper's tables and supplementary files (Rummagene). Names were converted to human gene symbols, whatever the organism studied; row order is not kept.

Column: 41598_2024_57946_MOESM3_ESM.docx-0-GENE2
Genes (15): MAG CD22 SIGLEC15 SIGLEC9 SIGLEC11 SIGLEC5 SIGLEC12 SIGLEC10 SIGLEC16 SIGLEC8 CD33 SIGLEC14 SIGLEC7 SIGLEC1 SIGLEC6
